Gene lists read by software from the paper's tables and supplementary files (Rummagene). Names were converted to human gene symbols, whatever the organism studied; row order is not kept.

Genes (54): CDK1 CCNB1 BTRC NCOR2 CYCS CREB1 HIF1A HCFC1 STAT1 HNRNPK CFTR AMOT HDAC1 CREBBP ESR1 RHOA RPS3 YAP1 ITGB1 RPS27A OGT ERBB2 PXN SRC FGFR1 RANGAP1 CDH1 PPP1CB RAN RELA LIN7A MT-ATP6 PCNA SUMO2 CYC1 RPS2 NOTCH1 NFKB1 RAC1 ATP5F1A FOS MAGOH PALS1 MAPK8 OPTN MEF2A EP300 MT-CO3 SHC1 EGFR AR JUN CBL WDR5
Column: fgene-10-00180.nxml--hgnc_symbol
Caption: tissues, a total of 54 genes associated with TNBC were obtained, as shown in **Table 1**  The 54 candidate breast cancer-related genes and betweennessMAGOHCBLRPS3FGFR1RHOAEP300RAC1CDK1CDH1EGFRJUNNOTCH1HCFC1OGTPPP1CBCFTRERBB2HIF1AESR1HDAC1RPS27ARELACREB1CCNB1MAPK8SRCOPTNITGB1RPS2NFKB1MT-ATP6MT-CO3ATP5A1WDR5CREBBPRANHNRNPKBTRCPXNCYC1CYCSSHC1MEF2ANCOR2LIN7APCNAYAP1MPP5AMOTRANGAP1FOSSTAT1ARSUMO2

Paper: PMC6428707
